Source: Rummagene, which extracts columns of genes from supplementary tables. Genes are given as human symbols even where the study used another organism, and not in the table's order.

Genes (6): TRDMT1, GPX4, GSTA2, GSR, MGST1, BHMT2
Column: v1.xml-Table_3-Gene

Paper: PMC5061344
